Gene lists read by software from the paper's tables and supplementary files (Rummagene). Names were converted to human gene symbols, whatever the organism studied; row order is not kept.

Genes (1263): ABCA10, ABCA3, ABCA5, ABCA6, ABCA8, ABCB9, ABCC5, ABCC9, ABCD4, ABCG5, ABHD3, ABI2, ABLIM1, ABT1, ACAA2, ACACB, ACIN1, ACKR3, ACOT11, ACOT4, ACSF2, ACTL6A, ACTN2, ACTR2, ADAMTS10, ADAMTS3, ADAMTSL3, ADARB1, ADCY3, ADD2, ADD3, ADGRL2, ADGRV1, ADRB1, ADRM1, AGGF1, AGO1, AGPAT4, AIFM2, AJAP1, AK1, AK9, AKAP11, AKAP19, AKAP8L, AKIRIN1, AKR1E2, AKT2, AKT3, ALDH1L1, ALDH3A2, ALMS1, AMER2, AMOT, AMY2B, ANAPC11, ANAPC5, ANGEL2, ANGPTL4, ANK2, ANKDD1A, ANKMY2, ANKRD13C, ANKRD13D, ANKRD24, ANKRD26, ANKRD33B, ANKS1B, ANLN, ANO3, AOAH, AOC2, AP2S1, AP5S1, APBA1, APBB1, APCDD1, APP, ARAP2, ARFGAP3, ARHGAP10, ARHGAP5, ARHGEF12, ARHGEF9, ARID1B, ARID2, ARMC8, ARMC9, ARMCX1, ARPP19, ASIC4, ASPSCR1, ASTN2, ATAD2B, ATE1, ATF6B, ATF7IP2, ATG14, ATG2A, ATG4C, ATL1, ATOSA, ATP13A4, ATP2B2, ATP5F1A, ATP5ME, ATP9B, ATPSCKMT, ATXN2L, AUTS2, AVIL, B3GAT1, BAD, BAG3, BAHD1, BANP, BBS10, BBS2, BCAN, BCAS4, BCO2, BDH1, BEND3, BEND6, BEX2, BICDL1, BIVM, BLVRB, BMPR2, BOK, BPNT2, BRAT1, BRD2, BRD3, BRPF1, BTG1, C12orf76, C1QTNF3, C1orf115, C1orf122, C1orf216, C21orf91, C2CD3, C3orf70, C5, CA8, CABP1, CACNA1A, CACNA1B, CACNA1G, CACNB1, CACNB3, CACNB4, CADM1, CADM2, CALCOCO2, CALML4, CAMK2N1, CAPS, CARD14, CARD19, CARS2, CASKIN2, CATSPERG, CBLN4, CBS, CBX5, CC2D2A, CCDC12, CCDC120, CCDC142, CCDC57, CCDC66, CCDC88C, CCN1, CCNA1, CCNA2, CCP110, CD22, CD83, CDC42EP3, CDH10, CDH11, CDH18, CDH20, CDK12, CDK18, CDKL5, CDT1, CDV3, CEBPG, CECR2, CELF2, CENATAC, CENPC, CENPP, CEP126, CEP170B, CEP95, CERCAM, CERS6, CFAP221, CFAP251, CFAP263, CFAP46, CFAP53, CFAP54, CFAP70, CGN, CGNL1, CHCHD6, CHD5, CHDH, CHKA, CHORDC1, CHRM3, CHRNA7, CHRNB2, CHST10, CHST3, CIBAR1, CLASP2, CLDN15, CLGN, CLIC4, CLIP1, CLK1, CLVS2, CMTM5, CNNM3, CNNM4, CNR1, CNTN3, COASY, COL24A1, COL5A2, COL6A1, COMMD6, COPS5, COPS8, COQ10A, COQ8B, CORO2A, COX5B, COX7C, CPEB3, CPNE3, CPSF7, CREB3L2, CREBBP, CREBZF, CRIP3, CROCC, CRTC1, CRTC3, CRY1, CRYBG3, CSAD, CSGALNACT2, CSMD2, CSMD3, CSNK1A1, CSPG5, CTBP2, CTH, CTSB, CTU1, CUL9, CYBRD1, CYC1, DAB1, DACT3, DAGLA, DAPK1, DAPK3, DCDC2B, DDN, DDR1, DDX17, DDX51, DENND1A, DENND1B, DENND4B, DENND4C, DENND5B, DGAT1, DGKB, DGKG, DIRAS2, DLGAP2, DLX1, DMPK, DNAAF11, DNAAF9, DNAH6, DNAH7, DNAI1, DNAI4, DNAJA4, DNAJB1, DNAJC19, DNAL1, DNASE1, DNHD1, DOCK1, DOCK4, DOCK8, DPF2, DPP10, DR1, DRAP1, DRC4, DTWD1, DTX2, DUSP19, DUSP5, DUSP8, DZIP1, ECHDC2, ECI2, EDIL3, EED, EEF2K, EFCAB12, EFHD2, EFR3B, ELF1, ELOA, ELOVL4, ELOVL6, ELP2, ELP4, EMC10, EME2, EML4, EML5, EML6, EMX2, ENC1, ENOSF1, ENTREP1, ENTREP2, EPB41L2, EPHA6, EPM2A, EPM2AIP1, EPN1, ERBB3, ERLIN2, ERP44, ESYT3, ETV1, EXOC2, EXOC4, EXOC6B, EYA1, EYA2, EZH1, FAAP20, FAHD2A, FAM107A, FAM117B, FAM168A, FAM181A, FAM20B, FAM217B, FAM8A1, FANCA, FANCC, FARP1, FASTKD1, FAT2, FAXC, FBLN7, FBN3, FBXL18, FBXL2, FBXO16, FBXO36, FBXO41, FBXO42, FBXO7, FBXO8, FCHO1, FER, FERRY3, FGF12, FGF17, FGFR1, FGFR2, FGFR3, FHIP2A, FKBP7, FLRT2, FMN1, FNBP1, FNIP2, FNTA, FOLR2, FOXK1, FOXO1, FOXP1, FREM3, FRMD4B, FRYL, FSD1L, FSIP2, FTCD, FXR1, FYCO1, FZD4, GAB1, GABRA5, GABRB2, GABRG3, GALNT15, GALNT2, GAREM1, GAREM2, GASK1B, GATAD2B, GCH1, GDA, GEM, GIGYF1, GLB1L2, GLI1, GLI4, GLIS2, GLRX2, GLT1D1, GNA11, GNB2, GNB3, GNB4, GOLGA7B, GOLGA8A, GOLM1, GOLM2, GOSR1, GPAM, GPATCH8, GPC1, GPN3, GPR137B, GPR162, GPR26, GPR37L1, GPR63, GPT2, GPX1, GRAMD1B, GRAMD1C, GRB10, GREB1, GRIA1, GRIA2, GRIK2, GRIN2C, GRK2, GRM1, GRM2, GRM5, GSE1, GTPBP1, GUCD1, GVQW3, GYS1, H2AZ1, HACE1, HAPLN2, HBP1, HCLS1, HDAC1, HDAC8, HECTD4, HERC1, HERC2, HERC4, HEXIM2, HGSNAT, HHIP, HIBCH, HID1, HIP1R, HMGCS1, HOPX, HPCAL4, HR, HS6ST1, HSD17B4, HSPA4L, HSPD1, HUNK, HYCC2, IBTK, ICAM3, IDS, IER5, IFRD1, IFT20, IGBP1, IGFBP5, IGSF10, IGSF9B, IKBKB, IKZF4, IKZF5, IMPA2, INA, INF2, INHA, INO80D, INTS3, INTU, INVS, IPCEF1, IQCC, IQCN, IQGAP1, IQSEC1, IRAG1, IRAK1BP1, IRF2BPL, ITGA6, ITGAV, ITGB8, ITGBL1, ITPR2, ITPRIP, IWS1, JAKMIP3, JMY, JPH1, KALRN, KAT2A, KAT2B, KAT5, KATNBL1, KATNIP, KAZN, KBTBD6, KCNA3, KCNA4, KCNB1, KCNB2, KCNC1, KCND2, KCND3, KCNIP4, KCNJ16, KCNMB4, KCNRG, KCTD11, KCTD6, KDM2A, KDM3A, KIAA0753, KIAA1328, KIAA1614, KIAA1671, KIAA1755, KIAA1958, KLC1, KLF15, KLHL25, KLHL3, KMT2A, LAMB3, LASP1, LCAT, LCNL1, LCOR, LCTL, LDB1, LDHD, LENG8, LHX4, LIN7A, LINGO3, LINS1, LMAN1, LMBRD2, LMTK2, LNPEP, LPAR2, LPCAT4, LRIG3, LRP2BP, LRP4, LRP8, LRRC28, LRRC66, LRRC7, LTBP3, LTBR, LTO1, LY6E, LY6H, LYL1, LZTS1, MAML1, MAN1A1, MAN2A1, MAP2K3, MAP2K6, MAPK10, MAPK8IP3, MAPKAPK2, MAST4, MAU2, MAVS, MAZ, MBOAT7, MBP, MBTD1, MBTPS1, MCCC2, MCHR1, MDGA1, MDGA2, MECOM, MED18, MED6, MEGF11, MEIS1, METTL15, MGA, MICAL3, MICU3, MIPOL1, MKNK1, MLIP, MLLT1, MLXIP, MMD2, MMP16, MMRN2, MOB1B, MOK, MON2, MORC4, MOSMO, MPP3, MPPED2, MPV17L2, MRO, MROH1, MRPL18, MRPL55, MRPS14, MRPS26, MRPS9, MSANTD1, MSI2, MSN, MSRA, MSS51, MTCL2, MTF2, MTMR12, MTSS1, MTSS2, MTUS2, MXRA8, MYBBP1A, MYCN, MYO6, MYOM1, MYORG, MYT1L, N4BP2L1, N4BP2L2, NAALAD2, NADSYN1, NAGS, NAPEPLD, NASP, NCAPD3, NCOA1, NCR3LG1, NCS1, NDST3, NDUFA10, NDUFA3, NDUFAB1, NDUFB9, NEBL, NECTIN3, NEDD4, NEDD9, NEK10, NEK4, NEK9, NELFCD, NEUROD2, NEUROD6, NEXN, NFASC, NFE2L3, NFIA, NFKBID, NHLRC2, NHS, NHSL1, NIPAL2, NIPSNAP1, NKAIN4, NKD1, NKIRAS2, NKX2-2, NLGN2, NME3, NMNAT2, NMNAT3, NOCT, NOP2, NOS3, NOSTRIN, NOTCH3, NOVA1, NPHP3, NPHP4, NPTX2, NPY1R, NQO1, NRG3, NRGN, NSD3, NSG2, NSRP1, NT5C3B, NTNG2, NTRK3, NUCB1, NUDT6, NUP98, NWD1, NXN, OCRL, OGG1, OPALIN, OPTN, ORC6, OSBPL2, OSER1, OSGEPL1, OTUD3, OTUD4, OVGP1, P2RY1, PACS2, PAFAH1B1, PAFAH2, PALD1, PALM, PAN2, PAPOLA, PAQR6, PAXIP1, PBLD, PBX1, PCBD2, PCBP4, PCDH17, PCDHB3, PCF11, PCMTD1, PCMTD2, PCNX3, PCSK6, PDE10A, PDE3A, PDE4B, PDE5A, PDE7B, PDE8A, PDE9A, PDHB, PDIA4, PDK3, PDLIM5, PDPR, PELI3, PEX1, PEX11A, PFDN6, PGAM1, PGAP2, PGP, PHACTR1, PHACTR4, PHC3, PHF2, PHF3, PHGDH, PHIP, PHKA1, PHLDB1, PHYKPL, PIGG, PIGL, PIK3CB, PIN1, PIP5K1A, PIP5K1B, PITPNM1, PITPNM3, PKDCC, PKNOX1, PLEKHA1, PLEKHA5, PLEKHA6, PLEKHB1, PLOD3, PLPP3, PLPPR1, PLPPR5, PLXNB1, PNN, PNOC, POGZ, POLN, POLR2C, POU2F1, PPFIA1, PPIC, PPID, PPIL2, PPIP5K1, PPM1K, PPP1R12A, PPP2R5B, PPP3R1, PPP4R4, PRDM5, PREPL, PREX2, PRKCQ, PRKCZ, PRKD3, PRMT7, PROX2, PRPF3, PRPF38A, PRPF40B, PRXL2A, PSMB1, PSMD10, PSMD8, PTCH2, PTOV1, PTPRA, PTPRG, PXN, QKI, R3HDM1, RAB11FIP1, RAB22A, RAB33A, RAB36, RASAL3, RASGRF2, RBBP6, RBFOX1, RBM20, RBM25, RBM26, RBM3, RBM6, RBMX, RDH10, REEP5, RELA, RELL2, RELN, REPS1, RERE, REV3L, REXO1, RFC3, RFTN2, RFX3, RFX7, RFXANK, RGS10, RGS14, RHBDF1, RIMOC1, RIMS3, RIPOR3, RLF, RMDN2, RNASE1, RND1, RNF111, RNF114, RNF122, RNF139, RNF141, RNF185, RNF213, RNF214, RNF220, RNF32, RNF38, RPGRIP1L, RPL10, RPL13A, RPL22L1, RPL37A, RPL7, RPRD2, RPS12, RPS15A, RRAD, RSAD1, RSRP1, RTF1, RTKN, RUNX1T1, RUVBL2, S100B, SACK1H, SAFB2, SAMD12, SAP30L, SASH1, SATB2, SCAF4, SCAMP5, SCD, SCN3B, SCOC, SCUBE3, SDC4, SDK1, SDS, SEC31B, SELENOW, SEMA3E, SEMA4A, SEMA4B, SEMA6A, SENP7, SEPTIN2, SEPTIN5, SERPINE3, SETD5, SETDB1, SF1, SFI1, SFXN5, SGIP1, SGK3, SGMS2, SH3BP5L, SH3GL1, SH3RF2, SH3TC2, SHANK2, SHISA7, SHISAL1, SHOC2, SHROOM3, SIDT2, SIN3B, SIPA1L1, SKI, SLAIN1, SLC13A5, SLC15A4, SLC19A1, SLC1A2, SLC1A6, SLC22A15, SLC24A2, SLC24A4, SLC24A5, SLC25A17, SLC25A33, SLC26A4, SLC2A14, SLC2A3, SLC30A3, SLC35A1, SLC35D1, SLC35F4, SLC38A1, SLC38A11, SLC38A6, SLC44A5, SLC45A4, SLC4A1AP, SLC52A3, SLC60A2, SLC66A2, SLC6A12, SLC6A9, SLC7A2, SLC7A5, SLC8A3, SLCO1A2, SLF2, SLFNL1, SLIRP, SLITRK2, SLITRK4, SLITRK5, SMAD9, SMARCA5, SMARCC1, SMCR8, SMG1, SMIM43, SMURF1, SNAP23, SNAPC3, SNPH, SNRNP48, SNX16, SOCS5, SOWAHA, SOX4, SOX6, SP1, SPAG9, SPATA2, SPATA20, SPEF2, SPEG, SPHKAP, SPIN1, SPON2, SPRY4, SPSB2, SQLE, SRC, SREBF1, SRGAP3, SRP9, SRPK1, SRPK2, SRRM2, SRRM4, SRRM5, SRSF6, SS18L1, SSH2, SSPN, ST18, ST3GAL4, ST7L, STARD9, STAT4, STK3, STK33, STK36, STK38L, STOM, STOX1, STRBP, STX3, STXBP6, SUCLG2, SULT1C4, SUMO3, SUPT20H, SWSAP1, SYN3, SYNC, SYNCRIP, SYNDIG1L, SYNE2, SYNE3, SYNGR3, SYT11, SYT13, SYT16, SYTL1, SYTL2, SZT2, TAB3, TADA1, TAFAZZIN, TAMM41, TARBP1, TASOR2, TBC1D16, TBC1D8B, TBCD, TBX3, TCEAL3, TCEAL9, TCEANC2, TCF7, TCF7L1, TDRD6, TEDC1, TENM4, TESC, TEX2, THAP2, THOC1, TIMMDC1, TJAP1, TLCD3B, TLN1, TMED4, TMEM125, TMEM144, TMEM165, TMEM181, TMEM232, TMEM234, TMEM245, TMEM254, TMEM268, TMEM45A, TMEM53, TMEM63A, TMEM79, TMPRSS9, TMT1A, TNFAIP3, TNKS, TNS2, TNS3, TOB2, TOR1A, TOX, TP53BP1, TPCN1, TPCN2, TPST2, TRAF3, TRAF3IP2, TRAM1L1, TRANK1, TRAPPC12, TRDMT1, TRIM9, TRMT44, TRMT9B, TRNP1, TRPM7, TSC2, TSC22D3, TSGA10, TSPAN17, TSPAN7, TSPAN9, TTC17, TTC21A, TUT4, TYK2, TYMS, UBAC2, UBALD1, UBAP1L, UBE2G2, UBE2H, UBN1, UBN2, UBR2, UFL1, ULK1, UNC13B, UNC5A, UNC79, UNG, UPF1, UQCRB, USP16, USP34, USP39, USP43, USP45, USP49, USPL1, VASH1, VEGFA, VEZT, VIP, VMA21, VPS13B, VPS18, VPS37B, VPS37D, VPS39, VSIG10, VSNL1, VSTM2A, VSTM4, VWF, WASL, WDFY3, WDPCP, WDR11, WDR25, WDR33, WDR37, WDR5, WDR59, WDR73, WDR97, WHRN, WIPF2, XKR4, XPA, XRCC6, XTBD1, XYLT1, YLPM1, YPEL1, YWHAG, ZBED4, ZBED8, ZBTB37, ZBTB40, ZBTB7A, ZC3H12A, ZC3H7A, ZDHHC21, ZFP3, ZFYVE1, ZFYVE16, ZMAT1, ZMAT4, ZMYND19, ZNF124, ZNF132, ZNF134, ZNF235, ZNF318, ZNF365, ZNF385C, ZNF385D, ZNF398, ZNF404, ZNF423, ZNF449, ZNF516, ZNF540, ZNF549, ZNF554, ZNF586, ZNF606, ZNF629, ZNF638, ZNF652, ZNF697, ZNF7, ZNF706, ZNF721, ZNF738, ZNF83, ZNF831, ZNF844, ZNG1A, ZNRF3, ZSCAN30, ZZEF1
Column: 41398_2026_4275_MOESM5_ESM.xlsx-lncRNA-GeneID

Genes (725): AAGAB, ABCA1, ABCG2, ABCG4, ABHD12, ABHD17C, ACAA2, ACO1, ACTR1A, ADAM22, ADAM23, ADGRG1, ADORA1, ADRA1A, ADSS2, AFG3L2, AGK, AHCY, AK3, AKAP6, AKR1C3, AMOT, ANAPC5, ANO6, ANXA6, AP1AR, APBB1, APOC1, APOE, ARFGEF2, ARHGAP18, ARHGAP42, ARHGAP44, ARHGAP45, ARHGAP6, ARHGEF26, ARID5A, ARID5B, ARL6, ARMC1, ASAP3, ASB13, ASB8, ASH2L, ATG16L1, ATP10D, ATP1A1, ATP1B1, ATP2B1, ATP2B2, ATP5F1A, ATP5F1B, ATP5F1D, ATP6AP2, ATP6V0E1, ATP6V1E1, ATRN, AUH, BAG3, BBS7, BCL6, BECN1, BIRC3, BMERB1, BMP2K, BMPER, BMPR1A, BMPR1B, BNIP3L, BPNT2, BTF3L4, BTG3, C1QL1, C1R, C2CD5, C3orf62, C3orf70, C3orf80, C6orf136, CABP1, CACHD1, CACTIN, CADPS, CALM2, CAMKK2, CAMTA1, CAND2, CAPN15, CARD14, CARMIL1, CARNS1, CASD1, CCDC18, CCDC184, CCDC25, CCDC8, CCNG1, CD14, CD300A, CD4, CD58, CD59, CD63, CD99L2, CDC42EP4, CDK14, CDKN1A, CERCAM, CHGA, CHN1, CHPT1, CHRDL1, CHST11, CHSY1, CKAP5, CLASP2, CLCN3, CLCN4, CLDN10, CLEC2L, CLSTN3, CLU, CMAS, CMTM6, CMTR1, CNN3, CNTNAP1, COL19A1, COL9A2, COLGALT1, COPG1, COPS7A, COQ6, CORO2A, CORO2B, COX7A1, CPLX1, CPNE3, CRTAC1, CSF2RB, CTSC, CTXN3, CUTA, CXCL16, CYRIB, DBH, DCTN2, DCUN1D4, DDAH2, DDHD2, DDX1, DGKI, DHCR24, DHPS, DHRS3, DHX34, DIPK1A, DIRAS1, DIRAS2, DISP3, DLAT, DLGAP1, DNAJB1, DNAJC18, DNAJC3, DNAJC6, DNALI1, DNLZ, DNM1L, DNM3, DNPEP, DOCK3, DPY19L3, DPYSL3, DSC2, DSE, DYNC1I1, DYRK3, E2F1, ECPAS, EDN3, EHBP1L1, EHD4, EIF3F, EIF3K, EMILIN3, EMP3, EMX2, ENAH, ENO2, EPB41L3, EPHA8, EPS15, EPS8, ERLIN1, ERLIN2, EXTL2, EYA2, EZR, F2R, FAAP20, FAH, FAM107A, FAM161A, FAM174A, FAM219A, FAM220A, FAM234B, FAM81A, FARSA, FARSB, FAS, FBLN7, FBXO25, FBXO9, FBXW7, FEM1C, FERMT2, FERMT3, FGD4, FGD6, FGF11, FGF12, FGF14, FGFRL1, FIBP, FIS1, FKBP10, FLNA, FNDC3B, FPR1, FSD1, FTL, FTSJ1, FYRD1, GABARAPL1, GABRA1, GABRB2, GADD45G, GALM, GAS7, GDPD1, GHR, GJA1, GLIS3, GLMN, GLRB, GLS2, GNA12, GNA13, GNAI3, GNG5, GOLM1, GOT1, GPC4, GPCPD1, GPLD1, GPR12, GPR137B, GPR137C, GPR158, GPR61, GPR85, GPSM1, GRAMD1B, GRIN2A, GRTP1, GSTA4, GTF2F2, GTF3C6, H2BC21, H2BC5, HCLS1, HCN4, HECW2, HENMT1, HERC3, HIF1A, HINT1, HPF1, HSF1, HSPB1, HYCC1, IDH1, IDH3A, IFI16, IFITM2, IFNAR1, IGFBP5, IGSF8, IKBIP, IL17RB, IL33, IL6ST, INPP5F, INTS15, IPCEF1, IPMK, IPO13, IQSEC1, IRGQ, ITFG1, ITGAV, ITM2A, ITPR1, KCNA1, KCNA2, KCNAB1, KCNH8, KCNJ11, KCNJ3, KCNK13, KCNN3, KCNS1, KCNS3, KDM1B, KIFAP3, KIFBP, KLF5, KLHDC2, KLHDC3, KLHL21, L3MBTL3, LACTB, LAMTOR4, LANCL1, LAPTM4A, LARP6, LCMT1, LCP1, LGALS3, LGI3, LHX2, LIMD1, LMBRD1, LNP1, LPCAT4, LRIF1, LRP8, LRRC47, LTBR, LTN1, LYN, LYNX1, LYPD1, MAOA, MAP2K3, MAP3K20, MAP3K9, MAP7D3, MAPK9, MAPKAPK2, MAPKAPK3, MAT2B, MBTPS2, MCAT, MCC, MCL1, MCRS1, MDFIC, MDGA2, MDK, ME1, MERTK, MEX3D, MGST1, MIGA1, MKNK2, MLF1, MOB1B, MPPED2, MPZL1, MR1, MRAP2, MRPL37, MRPS9, MSN, MT2A, MTMR2, MTMR4, MTMR7, MTX2, MTX3, MYG1, MYH7, MYO1F, NABP2, NADK2, NAPG, NARS1, NCALD, NCBP2, NDRG3, NDUFS1, NDUFS2, NDUFS3, NDUFV1, NECAB1, NECTIN2, NEK6, NET1, NFKB2, NFKBIZ, NFU1, NHS, NIF3L1, NIPA1, NMRAL1, NNT, NOTCH2, NQO1, NR2E1, NRN1, NRXN3, NSG1, NT5DC1, NTN4, NTSR2, NUAK1, NUDT17, NUFIP2, NUPR1, NXN, OAT, OCIAD1, OGDHL, OPHN1, OPN3, OPTN, OSBPL11, OXA1L, OXR1, PACSIN3, PAFAH1B1, PALLD, PAPOLA, PAPSS1, PARD3, PARD6A, PARP6, PBXIP1, PCMT1, PDE10A, PDLIM5, PEA15, PEX11B, PEX5, PEX5L, PHF21B, PHLDA1, PICK1, PIK3CB, PIK3R1, PJA2, PLB1, PLCB1, PLCB3, PLCE1, PLEKHA4, PLEKHF2, PLLP, PLOD1, PLSCR1, PLXDC1, PLXNB2, PNMA3, PNP, PNRC2, POLR3F, PORCN, PPIA, PPM1H, PPOX, PPP1R14B, PPP1R16A, PPP2R1A, PPP2R5B, PPP3CA, PREP, PREPL, PRKAR1A, PRKCE, PROS1, PRPF19, PRPS1, PSD4, PSMC2, PSMD7, PSME3IP1, PTAR1, PTBP1, PTBP3, PTPRD, PTPRZ1, PTTG1IP, PXN, PYGL, QTMAN, RAB13, RAB20, RAB29, RAB31, RAB3GAP2, RAB8B, RABEPK, RAMP1, RASGEF1B, RASGRF1, RASGRP1, RASSF8, RCAN2, RDH10, RELA, REPS2, RETREG2, RFLNB, RFX2, RGS4, RHOBTB1, RHOBTB3, RHOC, RHPN2, RIMKLA, RIT1, RMND5B, RNASE1, RNF113A, RNF157, RNMT, RPS19, RPS20, RRAGA, RREB1, RXRB, S1PR1, SAE1, SAMD8, SAMM50, SARDH, SAT1, SBNO2, SCN1B, SCN2A, SCN8A, SDC2, SEC23A, SEC61A1, SEMA3G, SEMA7A, SERGEF, SERINC3, SERTAD4, SESN2, SESTD1, SEZ6L2, SGSH, SH3GLB1, SHD, SIRAL1, SLC12A2, SLC16A3, SLC16A9, SLC1A3, SLC1A4, SLC24A2, SLC25A1, SLC25A12, SLC25A14, SLC25A20, SLC25A3, SLC25A36, SLC25A40, SLC25A43, SLC27A4, SLC29A1, SLC2A4RG, SLC35B3, SLC35B4, SLC38A5, SLC39A10, SLC3A2, SLC44A3, SLC45A1, SLC4A8, SLC7A11, SLC7A2, SLC8A1, SMG6, SMIM15, SMIM43, SMO, SMURF2, SMYD2, SNRPG, SNU13, SNX14, SNX17, SOAT1, SOWAHB, SOX6, SPPL2A, SPRED1, SPRY1, SPTSSB, SRD5A3, SRGAP1, SRI, STAT3, STAU2, STK17A, STK17B, STN1, STOM, STON2, STRBP, STXBP5L, STYXL1, SUCLA2, SUCLG1, SULT4A1, SVOP, SWAP70, SYT11, SYT12, SYT17, SYT3, SYTL3, TADA1, TAGLN3, TARBP1, TBC1D4, TCEA3, TCEAL7, TCEAL9, TCIRG1, TESPA1, TGFB1, TGFB2, TGFBR3, TGIF1, THAP2, TIMM17A, TLR4, TMED5, TMEM14A, TMEM167B, TMEM169, TMEM176A, TMEM177, TMEM47, TMX4, TNFAIP3, TNFRSF10B, TNFSF13B, TNIP2, TOMM20, TOP2B, TOPBP1, TOR1A, TOR1B, TP53BP2, TPD52L1, TPD52L2, TRAPPC11, TRIM25, TRIM3, TRIM37, TRPC1, TRPS1, TSPAN4, TSPAN5, TSPAN6, TTBK2, TTC19, TTC23, TTLL11, TTLL7, TUBA4A, TUBB6, TUBG1, TXNL4B, UBAP2, UBE2H, UBE2I, UBE2QL1, UBL7, UBR3, UBTD1, UCHL5, UNC80, UQCC5, UQCRH, USF1, USP19, USP33, USP39, USP53, UVRAG, VAMP1, VDAC3, VPS16, VPS25, VPS36, VWC2, WDR1, WDR62, WLS, WSCD1, WWTR1, XPO1, YAP1, ZBTB10, ZBTB24, ZC3H12A, ZC3HAV1, ZFP36L1, ZMYM1, ZNF217, ZNF25, ZNF365, ZNF516, ZNF554, ZNF579, ZRANB1, ZYG11B
Column: 41398_2026_4275_MOESM6_ESM.xlsx-S5b_Mediation_Analysis-mRNA_DE_ASD_vs_CTL

Genes (726): AAGAB, ABCA1, ABCG2, ABCG4, ABHD12, ABHD17C, ACAA2, ACO1, ACTR1A, ADAM22, ADAM23, ADGRG1, ADORA1, ADRA1A, ADSS2, AFG3L2, AGK, AHCY, AK3, AKAP6, AKR1C3, AMOT, ANAPC5, ANO6, ANXA6, AP1AR, APBB1, APOC1, APOE, ARFGEF2, ARHGAP18, ARHGAP42, ARHGAP44, ARHGAP45, ARHGAP6, ARHGEF26, ARID5A, ARID5B, ARL6, ARMC1, ASAP3, ASB13, ASB8, ASH2L, ATG16L1, ATP10D, ATP1A1, ATP1B1, ATP2B1, ATP2B2, ATP5F1A, ATP5F1B, ATP5F1D, ATP6AP2, ATP6V0E1, ATP6V1E1, ATRN, AUH, BAG3, BBS7, BCL6, BECN1, BIRC3, BMERB1, BMP2K, BMPER, BMPR1A, BMPR1B, BNIP3L, BPNT2, BTF3L4, BTG3, C1QL1, C1R, C2CD5, C3orf62, C3orf70, C3orf80, C6orf136, CABP1, CACHD1, CACTIN, CADPS, CALM2, CAMKK2, CAMTA1, CAND2, CAPN15, CARD14, CARMIL1, CARNS1, CASD1, CCDC18, CCDC184, CCDC25, CCDC8, CCNG1, CD14, CD300A, CD4, CD58, CD59, CD63, CD99L2, CDC42EP4, CDK14, CDKN1A, CERCAM, CFAP206, CHGA, CHN1, CHPT1, CHRDL1, CHST11, CHSY1, CKAP5, CLASP2, CLCN3, CLCN4, CLDN10, CLEC2L, CLSTN3, CLU, CMAS, CMTM6, CMTR1, CNN3, CNTNAP1, COL19A1, COL9A2, COLGALT1, COPG1, COPS7A, COQ6, CORO2A, CORO2B, COX7A1, CPLX1, CPNE3, CRTAC1, CSF2RB, CTSC, CTXN3, CUTA, CXCL16, CYRIB, DBH, DCTN2, DCUN1D4, DDAH2, DDHD2, DDX1, DGKI, DHCR24, DHPS, DHRS3, DHX34, DIPK1A, DIRAS1, DIRAS2, DISP3, DLAT, DLGAP1, DNAJB1, DNAJC18, DNAJC3, DNAJC6, DNALI1, DNLZ, DNM1L, DNM3, DNPEP, DOCK3, DPY19L3, DPYSL3, DSC2, DSE, DYNC1I1, DYRK3, E2F1, ECPAS, EDN3, EHBP1L1, EHD4, EIF3F, EIF3K, EMILIN3, EMP3, EMX2, ENAH, ENO2, EPB41L3, EPHA8, EPS15, EPS8, ERLIN1, ERLIN2, EXTL2, EYA2, EZR, F2R, FAAP20, FAH, FAM107A, FAM161A, FAM174A, FAM219A, FAM220A, FAM234B, FAM81A, FARSA, FARSB, FAS, FBLN7, FBXO25, FBXO9, FBXW7, FEM1C, FERMT2, FERMT3, FGD4, FGD6, FGF11, FGF12, FGF14, FGFRL1, FIBP, FIS1, FKBP10, FLNA, FNDC3B, FPR1, FSD1, FTL, FTSJ1, FYRD1, GABARAPL1, GABRA1, GABRB2, GADD45G, GALM, GAS7, GDPD1, GHR, GJA1, GLIS3, GLMN, GLRB, GLS2, GNA12, GNA13, GNAI3, GNG5, GOLM1, GOT1, GPC4, GPCPD1, GPLD1, GPR12, GPR137B, GPR137C, GPR158, GPR61, GPR85, GPSM1, GRAMD1B, GRIN2A, GRTP1, GSTA4, GTF2F2, GTF3C6, H2BC21, H2BC5, HCLS1, HCN4, HECW2, HENMT1, HERC3, HIF1A, HINT1, HPF1, HSF1, HSPB1, HYCC1, IDH1, IDH3A, IFI16, IFITM2, IFNAR1, IGFBP5, IGSF8, IKBIP, IL17RB, IL33, IL6ST, INPP5F, INTS15, IPCEF1, IPMK, IPO13, IQSEC1, IRGQ, ITFG1, ITGAV, ITM2A, ITPR1, KCNA1, KCNA2, KCNAB1, KCNH8, KCNJ11, KCNJ3, KCNK13, KCNN3, KCNS1, KCNS3, KDM1B, KIFAP3, KIFBP, KLF5, KLHDC2, KLHDC3, KLHL21, L3MBTL3, LACTB, LAMTOR4, LANCL1, LAPTM4A, LARP6, LCMT1, LCP1, LGALS3, LGI3, LHX2, LIMD1, LMBRD1, LNP1, LPCAT4, LRIF1, LRP8, LRRC47, LTBR, LTN1, LYN, LYNX1, LYPD1, MAOA, MAP2K3, MAP3K9, MAP7D3, MAPK9, MAPKAPK2, MAPKAPK3, MAT2B, MBTPS2, MCAT, MCC, MCL1, MCRS1, MDFIC, MDGA2, MDK, ME1, MERTK, MEX3D, MGST1, MIGA1, MKNK2, MLF1, MOB1B, MPPED2, MPZL1, MR1, MRAP2, MRPL37, MRPS9, MSN, MT2A, MTMR2, MTMR4, MTMR7, MTX2, MTX3, MYG1, MYH7, MYO1F, NABP2, NADK2, NAPG, NARS1, NCALD, NCBP2, NDRG3, NDUFS1, NDUFS2, NDUFS3, NDUFV1, NECAB1, NECTIN2, NEK6, NET1, NFKB2, NFKBIZ, NFU1, NHS, NIF3L1, NIPA1, NMRAL1, NNT, NOTCH2, NQO1, NR2E1, NRN1, NRXN3, NT5DC1, NTN4, NTSR2, NUAK1, NUDT17, NUFIP2, NUPR1, NXN, OAT, OCIAD1, OGDHL, OPHN1, OPN3, OPTN, OSBPL11, OXA1L, OXR1, PACSIN3, PAFAH1B1, PALLD, PAPOLA, PAPSS1, PARD3, PARD6A, PARP6, PBXIP1, PCMT1, PDE10A, PDLIM5, PEA15, PEX11B, PEX5, PEX5L, PHF21B, PHLDA1, PICK1, PIK3CB, PIK3R1, PJA2, PLB1, PLCB1, PLCB3, PLCE1, PLEKHA4, PLEKHF2, PLLP, PLOD1, PLSCR1, PLXDC1, PLXNB2, PNMA3, PNP, PNRC2, POLR3F, PORCN, PPIA, PPM1H, PPOX, PPP1R14B, PPP1R16A, PPP2R1A, PPP2R5B, PPP3CA, PREP, PREPL, PRKAR1A, PRKCE, PROS1, PRPF19, PRPS1, PSD4, PSMC2, PSMD7, PSME3IP1, PTAR1, PTBP1, PTBP3, PTPRD, PTPRZ1, PTTG1IP, PXN, PYGL, QTMAN, RAB13, RAB20, RAB29, RAB31, RAB3GAP2, RAB8B, RABEPK, RAMP1, RASGEF1B, RASGRF1, RASGRP1, RASSF8, RCAN2, RDH10, RELA, REPS2, RETREG2, RFLNB, RFX2, RGS4, RHOBTB1, RHOBTB3, RHOC, RHPN2, RIMKLA, RIT1, RMND5B, RNASE1, RNF113A, RNF157, RNMT, RPS19, RPS20, RRAGA, RREB1, RXRB, S1PR1, SAE1, SAMD8, SAMM50, SARDH, SAT1, SBNO2, SCN1B, SCN2A, SCN8A, SDC2, SEC23A, SEC61A1, SEMA3G, SEMA7A, SERGEF, SERINC3, SERTAD4, SESN2, SESTD1, SEZ6L2, SGSH, SH3GLB1, SHD, SIRAL1, SLC12A2, SLC16A3, SLC16A9, SLC1A3, SLC1A4, SLC24A2, SLC25A1, SLC25A12, SLC25A14, SLC25A20, SLC25A3, SLC25A36, SLC25A40, SLC25A43, SLC27A4, SLC29A1, SLC2A4RG, SLC35B3, SLC35B4, SLC38A5, SLC39A10, SLC3A2, SLC44A3, SLC45A1, SLC4A8, SLC7A11, SLC7A2, SLC8A1, SMG6, SMIM15, SMIM43, SMO, SMURF2, SMYD2, SNRPG, SNU13, SNX14, SNX17, SOAT1, SOWAHB, SOX6, SPPL2A, SPRED1, SPRY1, SPTSSB, SRD5A3, SRGAP1, SRI, STAT3, STAU2, STK17A, STK17B, STN1, STOM, STON2, STRBP, STXBP5L, STYXL1, SUCLA2, SUCLG1, SULT4A1, SVOP, SWAP70, SYT11, SYT12, SYT17, SYT3, SYTL3, TADA1, TAGLN3, TARBP1, TBC1D4, TBC1D7, TCEA3, TCEAL7, TCEAL9, TCIRG1, TESPA1, TGFB1, TGFB2, TGFBR3, TGIF1, THAP2, TIMM17A, TLR4, TMED5, TMEM14A, TMEM167B, TMEM169, TMEM176A, TMEM177, TMEM47, TMX4, TNFAIP3, TNFRSF10B, TNFSF13B, TNIP2, TOMM20, TOP2B, TOPBP1, TOR1A, TOR1B, TP53BP2, TPD52L1, TPD52L2, TRAPPC11, TRIM25, TRIM3, TRIM37, TRPC1, TRPS1, TSPAN4, TSPAN5, TSPAN6, TTBK2, TTC19, TTC23, TTLL11, TTLL7, TUBA4A, TUBB6, TUBG1, TUBGCP5, TXNL4B, UBAP2, UBE2H, UBE2I, UBE2QL1, UBL7, UBR3, UBTD1, UCHL5, UNC80, UQCC5, UQCRH, USF1, USP19, USP33, USP39, USP53, UVRAG, VAMP1, VDAC3, VPS16, VPS25, VPS36, VWC2, WDR1, WDR62, WLS, WSCD1, WWTR1, XPO1, YAP1, ZBTB10, ZBTB24, ZC3H12A, ZC3HAV1, ZFP36L1, ZMYM1, ZNF217, ZNF25, ZNF365, ZNF516, ZNF554, ZNF579, ZRANB1, ZYG11B
Column: 41398_2026_4275_MOESM6_ESM.xlsx-S5b_Mediation_Analysis-Unnamed_13

Paper: PMC13652821
